Paper: PMC9751138
Source: Rummagene, which extracts columns of genes from supplementary tables. Genes are given as human symbols even where the study used another organism, and not in the table's order.

Column: 41467_2022_35305_MOESM5_ESM.xlsx-S9a-ID
Genes (17): LPIN1, ACACA, FABP4, CPT1B, FABP5, PLIN4, PLIN3, CPT1A, SLC27A5, ACSL6, ACLY, SLC27A3, PLIN1, SLC27A4, CD36, ACOX2, FABP6
